Source: Rummagene, which extracts columns of genes from supplementary tables. Genes are given as human symbols even where the study used another organism, and not in the table's order.

Genes (513): ABCA13, ABCD3, ABLIM1, ACACA, ACIN1, ACTB, ADAM9, ADAR, ADD1, ADD3, ADGRL2, ADNP, AFDN, AGAP2, AHCTF1, AHNAK, AHNAK2, AKAP12, ALCAM, ALDH3A2, ANKHD1-EIF4EBP3, ANKRD17, ANKS1A, ANXA2, AP2A1, APOB, ARFGAP1, ARHGAP21, ARID1A, ARVCF, ATAD2, ATP1A1, ATP2A2, ATP2B1, ATP2B4, ATP5F1A, BAIAP2, BAZ1B, BAZ2A, BCLAF1, BMS1, BOD1L1, BOD1L2, BRAF, BRD2, BSN, CACNA1A, CALD1, CAV1, CAVIN1, CBARP, CCDC47, CCDC88A, CCT8, CD2AP, CD44, CDC42EP1, CDC42EP4, CDCA3, CDK13, CDK4, CDKAL1, CDV3, CEMIP2, CFL1, CHD3, CHD4, CHD5, CKAP4, CKAP5, CLCC1, CLINT1, CLIP2, CLTC, CMYA5, CNNM3, CNOT12, COL11A2, COL19A1, COL1A1, COL1A2, COL28A1, COL2A1, COL4A5, COL5A2, COL5A3, COL6A3, COL7A1, COPG2, CORO1B, CORO1C, CPNE5, CPNE8, CPNE9, CRKL, CSDE1, CSPG4, CTNND1, CTTN, CXADR, DAG1, DBN1, DCBLD2, DCHS1, DDX10, DDX17, DDX21, DDX39B, DDX3X, DDX46, DDX5, DEPDC1B, DES, DHCR7, DHRS2, DHX9, DLG1, DLG3, DLG5, DMD, DNAH10, DNAH5, DNTTIP2, DOCK7, DSG2, DST, EEF1A1, EEF1A2, EEF1D, EEF2, EFNB1, EFR3A, EHBP1, EHBP1L1, EIF3F, EIF4A1, EIF4B, EIF4G1, EIF4G2, EIF5, ELFN1, ELFN2, EMD, EPB41, EPB41L1, EPB41L2, EPB41L3, EPB41L4B, EPB41L5, EPHA2, EPHA6, EPHB1, EPHB2, EPHB4, EPPK1, EPRS1, EPS15L1, ERBIN, ERC1, ESYT1, EXOC4, EZR, FAM91A1, FASN, FBL, FERMT2, FLNA, FLNB, FLNC, FLRT2, FTSJ3, FXR1, GART, GCN1, GDF7, GEMIN5, GIGYF2, GNL2, GOLGB1, GPRIN1, GPRIN3, GSK3A, GTF3C1, H4C16, HCFC1, HDLBP, HECA, HIVEP3, HK1, HNRNPA0, HNRNPA1, HNRNPA2B1, HNRNPAB, HNRNPK, HNRNPL, HNRNPU, HRNR, HSD17B10, HSP90AB1, HSP90B1, HSPA1A, HSPA5, HSPA6, HSPA8, HSPA9, HSPB1, IGF2BP2, IGF2R, IGSF3, ILDR2, INTS3, ITGA2, ITGA3, ITGA6, ITGB1, ITGB5, JUP, KANK2, KEAP1, KHSRP, KIAA1549, KIDINS220, KIF26A, KIF4A, KIRREL1, KMT2A, KRT1, KRT10, KRT14, KRT15, KRT17, KRT18, KRT2, KRT28, KRT4, KRT5, KRT6B, KRT6C, KRT7, KRT75, KRT77, KRT8, KRT9, KTN1, LAMC3, LARP1, LAT2, LAYN, LBR, LDHA, LDHB, LEMD3, LGALS1, LIMA1, LLGL1, LMAN1, LMNA, LMNB1, LRCH2, LRRC4B, LSG1, LSR, LYN, MACF1, MAGEB2, MAP1B, MAP4, MAP4K4, MCAM, MCCC1, MDC1, MKI67, MPP7, MRE11, MRTFA, MRTFB, MSN, MTDH, MTOR, MUC16, MUC19, MXRA8, MYBBP1A, MYH10, MYH9, MYO1B, MYO1C, MYOF, NACA, NASP, NAT10, NCAM1, NECTIN2, NECTIN3, NES, NF2, NHSL3, NIBAN2, NIN, NONO, NOP2, NOTCH2, NPM1, NUCLEOLIN, NUMA1, NUMB, NUP153, NUP214, OBSCN, OCLN, ONECUT2, OSBPL10, OSBPL11, OSBPL8, PALLD, PALS1, PARD3, PARP1, PC, PCBP1, PCBP2, PCCA, PDAP1, PDIA3, PDIA6, PDLIM4, PDLIM7, PEAK1, PES1, PGRMC2, PHACTR4, PKD1, PKLR, PKM, PLEC, PLEKHA5, PLXNA1, PNN, PPFIBP1, PRDX1, PRKDC, PRRC2A, PRRC2C, PRSS3, PTBP1, PTPN1, PTPN13, PURA, PXN, RAB11FIP1, RAB11FIP3, RAB11FIP5, RAB7A, RACK1, RAI14, RAN, RANBP2, RANGAP1, RARS1, RASAL2, RBM14-RBM4, RELL1, RFTN1, RGPD3, RLF, ROBO1, ROCK2, RPL10, RPL15, RPL18A, RPL23, RPL28, RPL3, RPL4, RPL5, RPL6, RPL7, RPL7A, RPL8, RPS11, RPS12, RPS15A, RPS2, RPS23, RPS27A, RPS3, RPS3A, RPS4X, RPS6, RPS8, RRBP1, RSL1D1, RUVBL1, SART1, SCRIB, SEC22B, SEMA4C, SERBP1, SERPINH1, SF3B1, SF3B2, SFPQ, SH3BP4, SHOX2, SIN3B, SIPA1L1, SIRPA, SLC12A2, SLC12A4, SLC12A7, SLC16A1, SLC1A5, SLC25A5, SLC25A6, SLC2A1, SLC30A1, SLC39A10, SLC39A14, SLC39A6, SLC3A2, SLC4A7, SLC5A3, SLC6A8, SLC7A5, SLITRK4, SMARCA5, SNAP23, SNAP29, SND1, SNED1, SNTB2, SNX1, SON, SPECC1, SPEG, SPTAN1, SPTBN1, SRP68, STAU1, STEAP3, STRN3, STX3, SUGP2, SYNE1, SYNE2, TAGLN2, TCFL5, TCOF1, TCP1, TENM2, TENM3, TFRC, THRAP3, TJP1, TJP2, TLN1, TLN2, TMEM237, TMPO, TMPRSS13, TOP2A, TOP2B, TOR1AIP1, TOX4, TPR, TPX2, TRIM28, TRPM4, TTN, TUBA1A, TUBA1B, TUBA4A, TUBB, TUBB1, TUBB3, TUBB4B, TUFM, TWIST1, TXNDC5, TXNL1, UBAP2L, UBR4, UPF1, USP15, UTRN, VAMP2, VAMP3, VANGL1, VANGL2, VCPIP1, VDAC2, VIM, VPS13A, VRK2, WDR43, WHRN, WWOX, XRCC5, YBX2, YES1, YKT6, ZBTB33, ZC3H11A, ZC3HAV1, ZDHHC5, ZDHHC8, ZFPM1, ZFR, ZFTRAF1, ZNF185, ZNF281, ZNF503, ZNF638
Column: 41467_2025_55967_MOESM3_ESM.xlsx-SAINT_Analysis-PreyGeneName

Genes (490): ABCA13, ABCD3, ABLIM1, ACIN1, ADAM9, ADAR, ADD1, ADD3, ADGRL2, ADNP, AFDN, AGAP2, AHCTF1, AKAP12, ALCAM, ALDH3A2, ANKHD1-EIF4EBP3, ANKRD17, ANKS1A, ANXA2, AP2A1, APOB, ARFGAP1, ARHGAP21, ARHGAP5, ARID1A, ARVCF, ATAD2, ATP1A1, ATP2A2, ATP2B1, ATP2B4, ATP5F1A, BAIAP2, BAZ1B, BAZ2A, BCLAF1, BICRA, BMS1, BOD1L1, BOD1L2, BPTF, BRAF, BRD2, BSN, CACNA1A, CALD1, CAV1, CAVIN1, CBARP, CCDC47, CCDC88A, CCT8, CD2AP, CD44, CDC42EP1, CDC42EP4, CDCA3, CDK13, CDK4, CDK9, CDKAL1, CDV3, CEMIP2, CFL1, CHD3, CHD4, CHD5, CKAP4, CKAP5, CLCC1, CLINT1, CLIP2, CLTC, CMYA5, CNNM3, CNOT12, COL11A2, COL19A1, COL1A1, COL1A2, COL28A1, COL2A1, COL4A5, COL5A2, COL5A3, COL6A3, COL7A1, COPG2, CORO1B, CORO1C, CPNE5, CPNE8, CPNE9, CRKL, CSDE1, CSPG4, CTNND1, CTTN, CXADR, DAB2IP, DAG1, DBN1, DCBLD2, DCHS1, DDX10, DDX17, DDX21, DDX39B, DDX3X, DDX46, DDX5, DEPDC1B, DES, DHCR7, DHRS2, DHX9, DLG1, DLG3, DLG5, DMD, DNAH10, DNAH5, DNTTIP2, DOCK7, DSG2, DST, EEF1A1, EEF1A2, EEF1D, EEF2, EFNB1, EFR3A, EHBP1, EHBP1L1, EIF3F, EIF4A1, EIF4B, EIF4G1, EIF4G2, EIF4G3, EIF5, ELFN1, ELFN2, EMD, EPB41, EPB41L1, EPB41L2, EPB41L3, EPB41L4B, EPB41L5, EPHA2, EPHA6, EPHB1, EPHB2, EPHB4, EPPK1, EPRS1, EPS15L1, ERBIN, ERC1, ESYT1, ESYT2, EXOC4, EZR, FAM91A1, FASN, FBL, FERMT2, FLNB, FLNC, FLRT2, FTSJ3, FXN, FXR1, GART, GCN1, GDF7, GEMIN5, GIGYF2, GNL2, GOLGB1, GPRIN1, GPRIN3, GSK3A, GTF3C1, H4C16, HCFC1, HDLBP, HECA, HIVEP3, HK1, HLA-A, HLA-C, HNRNPA0, HNRNPA1, HNRNPA2B1, HNRNPAB, HNRNPK, HNRNPL, HNRNPU, HOXB3, HRNR, HSD17B10, HSP90AB1, HSP90B1, HSPA1A, HSPA5, HSPA6, HSPA8, HSPA9, HSPB1, IGF2BP2, IGF2R, IGSF3, ILDR2, INTS3, ITGA2, ITGA3, ITGA6, ITGB1, ITGB5, JUP, KANK2, KEAP1, KHSRP, KIAA1549, KIDINS220, KIF26A, KIF4A, KIRREL1, KMT2A, KRT28, KTN1, LAMC3, LARP1, LAT2, LAYN, LBR, LDHA, LDHB, LEMD3, LGALS1, LIMA1, LLGL1, LMAN1, LMNA, LMNB1, LRCH2, LRRC4B, LSG1, LSR, LYN, MACF1, MAGEB2, MAP1B, MAP4, MAP4K4, MCAM, MCCC1, MDC1, MKI67, MPND, MPP7, MPRIP, MRE11, MRTFA, MRTFB, MSN, MTDH, MTOR, MUC16, MUC19, MXRA8, MYBBP1A, MYH10, MYH9, MYO15B, MYO1B, MYO1C, MYOF, NACA, NASP, NAT10, NCAM1, NEB, NECTIN2, NECTIN3, NES, NF2, NHSL3, NIBAN2, NIN, NONO, NOP2, NOTCH2, NPM1, NUCLEOLIN, NUMA1, NUMB, NUP153, NUP214, OBSCN, OCLN, OSBPL10, OSBPL11, OSBPL8, PALLD, PALS1, PARD3, PCBP1, PCBP2, PCCA, PDAP1, PDIA3, PDIA6, PDLIM4, PDLIM7, PEAK1, PES1, PGRMC2, PHACTR4, PKD1, PKLR, PKM, PLEC, PLEKHA5, PLXNA1, PNN, PPFIBP1, PRDX1, PRKDC, PRRC2A, PRRC2C, PRSS3, PTBP1, PTPN1, PTPN13, PURA, PXN, RAB11FIP1, RAB11FIP3, RAB11FIP5, RAB12, RAB7A, RACK1, RAI14, RAN, RANBP2, RANGAP1, RARS1, RASAL2, RBM14-RBM4, RELL1, RFTN1, RGPD3, RLF, ROBO1, ROCK2, RTN4, RUVBL1, SAP30BP, SART1, SCRIB, SEC22B, SEMA4C, SEPTIN7, SEPTIN9, SERBP1, SERPINH1, SF3B1, SF3B2, SFPQ, SH3BP4, SHANK3, SHOX2, SIN3B, SIPA1L1, SIRPA, SLC12A2, SLC12A4, SLC12A7, SLC16A1, SLC1A5, SLC25A3, SLC25A5, SLC25A6, SLC2A1, SLC30A1, SLC39A10, SLC39A14, SLC39A6, SLC3A2, SLC4A7, SLC5A3, SLC6A8, SLC7A5, SLITRK4, SMARCA5, SNAP23, SNAP29, SND1, SNED1, SNTB2, SNX1, SON, SPECC1, SPEG, SPTAN1, SPTBN1, SRP68, STAU1, STAU2, STEAP3, STRN3, STX3, SUGP2, SUN1, SYNE1, SYNE2, TAGLN2, TCFL5, TCOF1, TCP1, TENM2, TENM3, TFRC, THRAP3, TJP1, TJP2, TLN1, TLN2, TMEM237, TMPO, TMPRSS13, TNS1, TOP2A, TOP2B, TOR1AIP1, TOX4, TPP2, TPR, TPX2, TRIM28, TRPM4, TTN, TUBA1A, TUBA1B, TUBA4A, TUBB, TUBB1, TUBB3, TUBB4B, TUFM, TWIST1, TXNDC5, TXNL1, UBAP2L, UBR4, UPF1, USP15, UTRN, VAMP2, VAMP3, VANGL1, VANGL2, VCPIP1, VDAC2, VIM, VPS13A, VRK2, WDR43, WHRN, WWOX, XRCC5, YBX2, YES1, YKT6, ZBTB33, ZC3H11A, ZC3HAV1, ZDHHC5, ZDHHC8, ZFPM1, ZFR, ZFTRAF1, ZNF185, ZNF281, ZNF503, ZNF638
Column: 41467_2025_55967_MOESM3_ESM.xlsx-FINAL_normalized-Gene_Prey

Genes (5): KRAS, MRAS, RRAS, RRAS2, SHOC2
Column: 41467_2025_55967_MOESM4_ESM.xlsx-Primers-Gene

Paper: PMC11733253
